Paper: PMC9637541
Gene lists read by software from the paper's tables and supplementary files (Rummagene). Names were converted to human gene symbols, whatever the organism studied; row order is not kept.

Column: Table_1.DOCX-0-node_name
Caption: Cytoscape’s Cytohubba plugin, we listed the top 10 DEGs as the most influential genes (**Supplementary Table 1**)  Click here for additional data file
Genes (15): CER1, NOG, ARG1, ATF2, TYMS, BMP4, NODAL, UBC, WNT1, WNT3A, WNT11, RLN1, RPS8, SFN, ACSL1
